Gene lists read by software from the paper's tables and supplementary files (Rummagene). Names were converted to human gene symbols, whatever the organism studied; row order is not kept.

Genes (14): JUN TGFA FH VEGFA ARNT2 HGF NRAS PIK3R3 TGFB3 MET PAK3 MAPK1 TGFB2 SLC2A1
Column: medi-99-e20071-s001.docx-1-Gene_Symbol
Caption: Supplemental Digital Content

Paper: PMC7440223
